Paper: PMC7296481
Gene lists read by software from the paper's tables and supplementary files (Rummagene). Names were converted to human gene symbols, whatever the organism studied; row order is not kept.

Column: main.nxml--Gene
Caption: The A + T content (68%) is distinctly higher than the GC content (32%) (**Table 2**)  Nucleptide composition in different regions of the mitochondrial genome of Plesiastrea versiporaND5ND1Cyt bND2ND6ATP6ND4COIIICOIIND4LND3ATP8COIPCGs1st2st3sttRNArRNAOverall
Genes (11): MT-ND2, MT-ND4, MT-CO3, MT-CO1, MT-ND6, MT-ATP8, MT-ND4L, MT-ND3, MT-ATP6, MT-CO2, MT-ND1

Column: main.nxml--Gene_Region
Genes (12): MT-ATP6, MT-ND6, MT-ND4, MT-ND4L, MT-CO2, MT-ND1, MT-ND5, MT-ND2, MT-ATP8, MT-CO1, MT-CO3, MT-ND3
